Source: Rummagene, which extracts columns of genes from supplementary tables. Genes are given as human symbols even where the study used another organism, and not in the table's order.

Genes (6): ACKR2, CENPX, DIO2, DIO3, MAB21L3, UBA7
Column: biomolecules-10-01563.nxml--Donors
Caption: in the same manner, TNF-α stimulation/inhibition was performed on cells obtained from 10 donors (**Table 1**)  ILl-6 expression by cells from different donorsD1D2D3D4D5D6D7D8D9D10

Paper: PMC7698400
